Paper: PMC12402799
Gene lists read by software from the paper's tables and supplementary files (Rummagene). Names were converted to human gene symbols, whatever the organism studied; row order is not kept.

Column: mct-24-0884_supplementary_table_2_suppst2.pdf-0-Unnamed_0
Genes (14): TP53, BRCA1, BRIP1, ARID1A, FANCA, PIK3R1, ATM, MYC, AKT1, PIK3CA, ATR, BRCA2, PTEN, CHEK1

Column: mct-24-0884_supplementary_table_2_suppst2.pdf-1-ATR
Genes (10): PTEN, FANCA, BRCA2, PIK3CA, CHEK1, TP53, ATM, ATR, MYC, ARID1A

Column: mct-24-0884_supplementary_table_3_suppst3.pdf-0-Gene
Genes (66): ARID1A, PDGFB, EPHB1, MYD88, ATRIP, BAP1, MAPK1, CSF1R, RYK, FGFR4, SYK, CDKN2C, STK11, EPHA5, MTOR, TET2, GNAQ, FANCA, CHTF8, PIK3R1, EPHA3, JAK1, CSF3R, ATR, ERCC6L2, AURKB, PIK3CD, KDR, FANCC, NOTCH2, PLCG2, NF2, CCR4, MAP2K4, NTRK2, XRCC6, FAT1, MYCL, MPL, MAP2K2, TP53, MAP3K1, RAD54L, NPM1, CHEK2, ROR1, PTEN, PIK3CB, PTCH1, PDGFRB, FBXW7, NRAS, FGFR3, NOTCH3, FLT4, SDHB, RET, PDGFRA, ARID1B, SMARCB1, KIT, MAD2L2, GNA11, CCKAR, MLH1, SETD2

Column: mct-24-0884_supplementary_table_3_suppst3.pdf-1-ARID2
Genes (36): NOTCH2, RAD51C, MSH6, RARA, PIK3CA, RICTOR, ERBB2, POLE, KMT2A, ATM, SMO, DDR2, BRCA2, XRCC3, BAP1, PDGFRB, JAK1, POLD1, KEAP1, ERCC6L2, MEN1, PARP1, AXL, EPHA5, AR, MET, ESR1, MTOR, TP53BP1, BAX, CCNE1, XRCC1, ERCC6L, ERCC3, FLT4, MAST1

Column: mct-24-0884_supplementary_table_3_suppst3.pdf-2-ARID1B
Genes (35): FGFR3, NTRK1, JAK1, EPHB4, ARID1B, PARP1, ERCC6L, TP53BP1, CCKAR, NOTCH1, STAG2, TOP1, RAD17, ATR, EPOR, PIK3R1, ARID2, XRCC4, TSC2, XRCC5, SRC, ATRX, BTK, LTK, PIK3CB, SDHC, FANCA, SDHD, RAD51, MYC, DDR2, JAK2, ATM, NUTM1, TEK

Column: mct-24-0884_supplementary_table_3_suppst3.pdf-3-TP53
Genes (51): PDGFB, PTEN, MET, FGFR1, TP53, EMSY, NRAS, NOTCH4, DDR1, CYSLTR2, BRCA2, PLCG2, MYC, SDHA, CRLF2, NGFR, NRG1, PIK3CA, KRAS, EGFR, BTK, TERT, NBN, NF2, FANCD2, PIK3CD, HRAS, SRC, TOP1, NOTCH2, CDKN2A, FGFR3, FOXO1, CDKN2B, ERBB2, CARD11, MEN1, IDH1, FANCE, MPL, TSC2, POLE, DAXX, STAG2, AKT1, AURKA, EPHB1, RB1, ASXL1, MAD2L2, RIF1

Column: mct-24-0884_supplementary_table_3_suppst3.pdf-4-JAK1
Genes (45): AKT1, DOT1L, RAD17, EZH2, BRAF, FANCA, TP53, FLT3, EPHA5, NGFR, FLT1, AR, FGFR1, CCND2, ATRX, FZR1, NOTCH4, TSC2, NF1, NOTCH3, CDK4, MAP3K1, PIK3R1, ELOC, CDKN1B, MTOR, ATM, ERCC8, EPOR, BTK, ERBB4, KRAS, ERBB2, NOTCH2, ERCC6L, RB1, NRAS, ATR, BRCA1, DDR1, SRSF2, XRCC4, BRCA2, PTEN, CYSLTR2

Column: mct-24-0884_supplementary_table_3_suppst3.pdf-5-NTRK1
Genes (42): CDK8, NUP98, PARP1, TP53, SMARCB1, PDGFRA, RYK, RICTOR, JAK1, NRG1, MAP2K4, NRAS, KDR, RSPO3, TET2, ATR, MLH1, TOP2A, FGFR2, ROS1, BCL2, ATM, ARID1A, AKT1, PIK3CA, FAT1, XRCC3, STAG2, TERT, KRAS, RAF1, ROR1, EPHB4, RAD50, FLT4, FBXW7, FGFR1, NOTCH2, VEGFA, PTEN, AR, ARID1B

Column: mct-24-0884_supplementary_table_3_suppst3.pdf-6-NTRK3
Genes (55): FGF6, FBXW7, RUNX1, CCR4, ERBB2, GNA11, MAP2K2, FANCA, NRG1, ARAF, CD79B, ATRIP, KRAS, TET2, ZNF384, AURKA, AURKB, FAT1, EPHB4, ERCC2, CDKN2A, TSC2, NOTCH1, JAK1, ROR1, CDK12, PDGFRB, FGFR3, FGFR1, TP53, PIK3CD, CCND2, BRCA1, BRAF, SETD2, TOP2A, DOT1L, RARA, SMARCA4, RNF43, BAP1, FGF23, CDK4, PIK3CA, STK11, STAT3, CDKN2B, MEN1, CALR, KEAP1, CSF1R, AKT1, RAD52, FZR1, MAPK3

Column: mct-24-0884_supplementary_table_3_suppst3.pdf-7-CDK19
Genes (39): REV3L, NOTCH3, SMARCA4, NGFR, EPHA3, RSPO2, DOT1L, RAD54B, MLH1, LYL1, PRKACA, FANCA, RAF1, STAT3, RARA, MAST1, RAD51D, PLCG2, MAD2L2, KEAP1, LYN, NF1, NBN, GNA11, SH2B3, RAD17, PTPN11, MTOR, SOS1, ELOC, ERBB2, PIK3CD, PALB2, CHTF8, MAP2K2, FZR1, POLE, EPOR, MYC

Column: mct-24-0884_supplementary_table_3_suppst3.pdf-8-STK11
Genes (45): FAT1, KMT2A, ATM, TOP2A, CCND1, HRAS, BRCA2, EPOR, PTEN, FGF19, RYK, TSC2, PIK3R1, FGF4, BCL6, AURKB, FOXO1, CCND3, BRIP1, AR, CYSLTR2, ERCC5, ATR, CBL, RIF1, TP53, MRE11, MYCN, FH, MAPK3, NOTCH1, FGF3, ABL1, YAP1, NOTCH2, ARID1A, EPHB1, CHEK1, RET, PMS2, NGFR, FANCM, TSC1, CEBPA, AKT3

Column: mct-24-0884_supplementary_table_3_suppst3.pdf-9-NTRK1
Genes (55): EPOR, CDK8, AKT1, RAD50, CDKN2A, PTEN, NRG1, CCNE1, MAPK3, DOT1L, ERCC8, FGF19, AKT2, SDHD, CDKN2B, STAG2, PALB2, ASXL1, BRCA2, RB1, CHTF8, MYC, EPHA7, TP53, RAD17, SDHC, NTRK1, DAXX, EPCAM, FANCE, PDGFRA, CRLF2, CALR, CCND1, WWTR1, FH, DDX41, PARP1, RYK, CARD11, PIK3CB, MAP3K1, ERCC6, YAP1, SRC, FANCA, KIT, XRCC4, PIK3CA, BTK, CHEK1, ATRX, ABL2, CYSLTR2, PIK3R1

Column: mct-24-0884_supplementary_table_3_suppst3.pdf-10-FGF3
Genes (69): PIK3CA, KEAP1, MAP3K1, MAPK3, DDR2, FGFR3, SMARCB1, RAD51B, PDGFB, GNA11, NPM1, NOTCH4, MDM2, RAD17, NOTCH1, NTRK1, POLE, AKT3, FZR1, RB1, FLT3, NTRK3, AXL, FGFR2, IDH2, EPHA3, MYD88, MAST1, JAK1, MYC, RNF43, MAP2K2, SRC, TERT, YAP1, FGF4, TSC2, BAP1, HRAS, PIK3CB, CDKN1B, NRG1, FLT1, IGF1R, RIF1, MYCN, MEN1, RAD51, NGFR, PTEN, FGFR4, VHL, STAG2, SMARCA4, MDM4, LTK, CCND2, NOTCH2, PARP1, TOP2A, JAK3, LYL1, PIK3CD, FGF6, FH, PIK3R1, PRKACA, PPP2R1A, FGF23

Column: mct-24-0884_supplementary_table_3_suppst3.pdf-11-RAD51
Genes (7): RNF43, ZNF384, TSC2, MLH1, SDHC, TP53BP1, RAD52
